Paper: PMC12168648
Gene lists read by software from the paper's tables and supplementary files (Rummagene). Names were converted to human gene symbols, whatever the organism studied; row order is not kept.

Column: CRIM2025-7792307.nxml-Table_1-Gene
Genes (19): MYL2, MYBPC3, PRKAG2, FLNC, MYL3, TTR, TNNT2, DES, GLA, TNNI3, PLN, CSRP3, PTPN11, JPH2, LAMP2, TPM1, MYH7, TNNC1, ACTC1
